Gene lists read by software from the paper's tables and supplementary files (Rummagene). Names were converted to human gene symbols, whatever the organism studied; row order is not kept.

Genes (6): ABAT, GAPDH, IFNAR1, IFNGR1, IRF7, IRF9
Column: 41420_2022_1170_MOESM1_ESM.docx-0-Gene
Caption: and cultured leukemia cells. The RNA was reverse transcribed into cDNA using Hifair® III **1**  Supplementary Table

Paper: PMC9512903
